Source: Rummagene, which extracts columns of genes from supplementary tables. Genes are given as human symbols even where the study used another organism, and not in the table's order.

Genes (1653): RAMP3, DNASE2, LILRB3, SLC4A1, CHEK1, RARRES2, OAS3, PTPN6, IL33R, HS3ST2, CENPK, ADGRG3, TEP1, COL1A1, MCM8, ZNF695, SHCBP1, TNFRSF8, ADSS2, JCAD, SRPX, SLC7A2, ENPEP, HEMGN, DGKI, EXOC3L4, AREG, CCDC68, PSRC1, ZP1, RPL3L, AMOTL2, OVOL1, MRPL51, NTNG2, TRHDE, SKA1, GFRA1, ADGRE1, CLMN, NAIP, CIITA, KBTBD12, UBASH3B, IL18RAP, HS3ST3B1, SLCO2B1, FBLIM1, MNS1, DPT, CPLX1, TICRR, CILP2, STAB2, RPL39L, CD24, LY6G6D, ELF5, TBC1D8, DENND2C, SULT1C2, C1S, FAT1, SPP1, APBB2, FMO3, TLN2, ZNF469, PDE3A, UNC5C, FGD6, LRP11, GFI1, SERBP1, CTPS1, COL6A3, C16orf95, KCNT2, PTGES, ERRFI1, MARCHF1, LDB2, CREB5, HSPA1A, SPC25, PKP2, H2BC9, NUSAP1, WWTR1, IQGAP3, PCOLCE2, TRPC6, CPZ, CCN4, UGCG, ADAMTSL4, SUSD3, DNA2, MYBL2, GAL, COL4A5, SERPINA1, DNASE1L3, GPR84, FNDC4, MAP7D2, IGLL1, PROKR2, FANCB, LHFPL5, EME1, THBS4, RFXAP, ANGPTL2, PTTG1, GYPB, CDC7, DCN, EBF3, RBP4, ABCG2, TIMP4, MICALL2, KIF20B, TRIM22, IFI30, SHC2, NTRK2, WDR76, KCNH2, HPRT1, BGLAP, PECR, CD163L1, CDCA7L, ROPN1L, GTSE1, MX1, MYOF, TLR6, MOCS1, PRRX1, CCDC15, PRG2, CD69, SRGN, PLCH1, SAT2, CACYBP, ATP1B2, ZFHX3, NCAPH, RBMS3, VENTX, BMP3, SCT, KBTBD6, RFESD, MANSC1, MYO1B, IRAG1, ARHGAP23, SPAG4, TRPM6, SLPI, EMILIN1, RAB27B, NACC2, TNFRSF12A, MGST1, S100P, DIO2, B3GNT7, ARHGEF40, SYTL4, PHGDH, H2AZ1, NUDT16, MYRIP, GZMK, DTYMK, HASPIN, RAB3B, HBB, SKA2, RHCE, EXO1, RPS6KA2, CCR4, MCU, MELK, DHRS13, PRR11, ADAM12, LCTL, VWF, PLBD1, MARCHF4, ARHGAP11A, GRHL1, KPNA2, C10orf105, PPP1R27, SLC7A1, UGP2, SLC30A3, MTARC1, LMCD1, STOX2, SLC7A7, PYGL, CACNA2D4, CLCN4, FGF12, SIN3B, GAD1, ZNF532, ANTXRL, AGFG2, ORC1, GPX8, FOXM1, KCNK1, FAM107B, KIAA1217, SMOC1, DNMT3L, SACK1D, PDGFRL, IL15, VPREB1, MRO, PTPRS, OR6N1, AHNAK, SLC2A3, PHACTR3, SEZ6L, GPIHBP1, PLEK, IRF9, MKI67, HDGF, ENTREP1, CHI3L1, RBP1, NRROS, NRP1, GYPC, ENPP4, SCARA5, CST7, HNRNPLL, CD300E, COL21A1, CDK2, GJA4, CSRNP3, TRIM46, ESPL1, OLR1, FBLN5, ASF1B, HSP90AA1, ALOX5AP, ABCA13, TSPAN13, RUMY3, TYRO3, HSPA4L, DSN1, DNAH11, RBPMS2, ALDH1A2, VANGL1, SFXN1, CD86, CASP5, RMI2, TTC39A, PPARG, MS4A3, EPAS1, KBTBD7, RASIP1, ABHD17C, MX2, SPATA9, CTSG, CITED4, KCNE4, THBS3, MCM3, RAD54L, MSRB1, CCNA2, FSIP1, ZAR1, CDK4, COL8A1, LMNB2, TEAD4, C1QTNF1, PAX9, EGFR, TRPS1, STAR, TRIP13, P4HA2, SLC4A8, SMC4, SPAG5, SUZ12, BASP1, VEGFC, NUPR1, IGF2, HJURP, SMIM1, NEBL, DDR2, APMAP, CDO1, DLGAP5, KEL, GALNT15, PLVAP, RRM1, GCA, SLBP, CEP55, SPATA6, PRTN3, BCL2L15, INSC, FLT4, RAB27A, CA4, PTPRG, LRG1, RUFY3, CNTNAP3B, MORC1, GABRA2, LIN7A, ALKAL2, MCM10, IL4, TFRC, GLCE, GADD45A, SLC34A1, FCAR, CCPG1, DENND2B, DEPDC1, TYMP, GMNN, ITPRIPL2, SPATS2L, RSPO1, FBXL7, RECQL4, TSPAN15, ACTN1, F8, ID4, MXRA5, SEMA3A, HORMAD1, SLC7A5, HLA-DQA2, RNASE3, CHRDL1, MCF2L, KLF5, SPRY1, RHOJ, TMTC2, SELP, DAAM1, MAOB, TNFRSF10C, TNFRSF10B, REEP1, CHSY1, KLF1, NRXN1, SPA17, PDGFA, PADI4, SYNE1, TACC2, CCDC152, ANKLE1, SPI1, PCMT1, POLE2, LAMB1, ADGRE2, ESM1, B4GALT5, TNFRSF19, LRIG1, CDH11, RPIA, SUCNR1, MTFR2, RIMS3, FSBP, LIPM, KIF26A, TMEM176B, MBOAT2, GPX3, INCENP, OR10A2, ADGRF5, SLCO4C1, HLX, CEBPE, BLVRB, RIBC2, ZCWPW1, SRPX2, NAV2, SDC2, LAMA4, TMEM106C, LRRC10B, ZNF555, COL16A1, TFDP1, PRICKLE2, UBXN10, DIAPH3, CMTM2, EPDR1, GCSAM, KIF17, CXCL3, SMTN, HMGB2, STEAP3, NR4A2, HIRIP3, ARHGAP19, IGSF11, DUSP26, GPR160, RAI14, CKS2, ARHGEF10L, AMPD3, CDHR1, ABCA8, CCDC34, KNL1, U2AF1L4, DDAH1, KIRREL1, TICAM2, C11orf96, ADAMTS17, GABRR2, KAZALD1, TPX2, E2F7, FLRT2, GPNMB, OLFM4, CCL8, CSF1R, SFTPD, ZNF367, ANKRD22, BMX, KIF4B, COL3A1, EPHB1, ST3GAL6, SH3BP2, LCN6, SP7, TNS2, RAMP2, CLEC4M, SLC24A4, RASSF4, KIR2DS4, MYO1G, RGS16, RAD54B, FAM111B, LRRC25, LIMA1, ZWILCH, ARHGEF37, GYG1, CHAF1A, ACSL6, NDFIP2, NFASC, DHCR7, LYPD2, YES1, MGAM2, MARVELD2, SLC36A2, WDHD1, TWIST2, ZWINT, DAAM2, ITPKA, RELN, CDCA3, SLC11A1, HS3ST5, OMD, DOK6, SERTAD4, XRCC2, CSF2RB, PTPRZ1, TESC, SLC38A5, DLC1, CFAP99, CD5L, SPATC1, PILRA, ZNF683, SFRP1, OR6N2, CENPO, SLC7A8, B3GLCT, EMB, DCLRE1B, NPPC, OAT, MAP3K1, ECM1, POLA2, KITLG, RFC5, DNAH10, TCN1, SULF2, NBPF19, TMEM176A, ACHE, CACNA2D1, FECH, H2AX, NAGK, CKAP5, NEURL1, TRIM59, THY1, ZNF385A, IFNG, ST6GALNAC1, ERI1, LENG8, LTBP1, BIRC5, CD200R1, PGF, GADD45G, DCDC1, CALD1, SLC2A4, AGPAT4, NUCKS1, HELLS, SLC16A10, GBE1, KIR3DL2, MPO, FHL2, PLAT, NFATC4, GLRX5, TEAD1, ANKRD30B, HMMR, PKMYT1, CYRIA, PSMB5, CLDN3, CHRNA2, ADGRL2, P2RX7, PLK1, MYO6, TMEM150C, APBB3, TNFAIP6, CCBE1, DNAAF3, FBXO45, DGKH, RAB38, C3orf52, CDKN1C, TMEM52B, HBA2, COL17A1, IQSEC2, RNF182, HHIP, MRC1, FAM89A, SERPINB10, RSPO3, ARL6IP1, AURKA, SASS6, SVEP1, CLIC3, LUM, RTL5, KIF2C, TNXB, TNFAIP2, SLC7A3, AGAP1, STAT2, CCL15, FEN1, SPSB4, NKG7, DTL, FRZB, KCNJ5, NR4A3, UGT3A2, HPDL, TRAIP, TMEM37, SNN, GPBAR1, FABP4, STRIP2, SLC35D3, ECT2, SPRYD7, TGM3, TONSL, SHANK2, TTYH2, PAQR9, RAB39A, TK1, OLIG1, OR10Z1, GXYLT2, APOB, COL23A1, PRDX2, APOL4, BRCA2, POLD1, MMP25, CITED2, OAS1, QPCT, BEST3, UTF1, LFNG, ATP6V0D2, TOP2A, HSPH1, SLC1A1, CDKN2C, SLC44A4, RAD51, TACSTD2, GSN, ADGRD1, ATP2C2, ZNF423, CALHM2, IFI44L, IQSEC1, PLD1, PCSK2, OGFR, UROD, TCHH, AGTR1, FANCI, SLC17A3, AXL, CKAP2L, SNX7, CENPN, NAP1L5, LHFPL6, SAPCD2, ESRRG, ACSM5, PIF1, TPD52L1, CROCC2, CEACAM3, ACKR5, ADH1B, ALOX15, CENPS, E2F2, PTK6, ADCY6, PLXNA4, SLC10A4, PDZRN3, PBK, TTC21A, RASAL2, ANGPTL4, HBA1, ADAMTS2, CD1B, POU2F2, CD300LG, LMNB1, TRPV6, PIMREG, CD300C, OIP5, NXF3, CDC6, CXCL6, TFF3, RAD51AP1, ASPM, FGF13, PLEKHH2, HSPD1, TXN, BTNL3, STMN1, FABP3, COL2A1, EPX, CEACAM6, HACD3, RASAL1, BMP2, CLCN6, TMEM38A, CA3, TROAP, PLD2, FAM151B, F2RL3, DNAJA1, ARHGEF11, IFIT1B, C14orf180, MTCL2, ANKRD18B, RACGAP1, CDCA2, RTKN2, CXADR, ANKRD18A, SLC26A8, CYP4F3, PRIM1, LRRC15, NCAPG2, SNX33, FEZ1, EPHA2, CPNE7, ECM2, PLXNB3, POLQ, MLNR, IL33, NGEF, VGLL3, RBL1, POLA1, UBE2T, AOAH, CFI, GABRE, GPR20, SLC43A2, APOC1, NFKB2, CDC25C, C9orf40, LPL, RUFY4, EMP2, TUBAL3, YBX2, ALDH1A3, PXDC1, NPR1, OLFM3, NXPE4, AFF2, IBSP, TMEM132C, CR1L, BTNL8, SERPINB2, NOTCH2, NUAK1, MFRP, CREM, KIFC1, KCNH3, GP5, VIT, RCHY1, FMOD, CIT, TF, HTRA3, BCAM, PCSK9, DNTT, HMGB3, MAMDC2, CALR, CDC45, BFSP1, RAB3C, IGFBP2, GHR, ADGRL4, OPALIN, CD40LG, GLB1L2, BPI, AHSP, TLR8, RGS1, PRRT4, CLEC5A, CD59, SPDL1, HP, TTK, KIF24, HBM, HSPA1B, ESRP1, EPOR, GALNT17, DSCC1, SPTA1, SPC24, CCNE2, CCDC158, DMXL2, EDNRB, OTOA, GNG12, CLC, IL17RE, CNTFR, MYCL, HSPA5, CDH15, ZNRF3, PLIN4, FBXO5, GSR, ATAD2, LILRB1, SLIT3, DCLRE1A, BUB1B, SELENOP, SNRPD1, CPNE2, ZFPM2, KCNQ4, MAP3K3, GJB6, DCAF12, FGF14, ANTXR1, VCAM1, ITGA6, TRIM10, SHMT1, PGM1, SEC14L4, ZNF850, GJA1, NLRP1, TYMS, IZUMO1, NUF2, GGH, SLC46A2, CDH1, USP1, NET1, SH2B2, CCN2, CDCA8, RELT, LIMD2, FKBP10, CX3CR1, UNC119, MPC2, RPF2, ATP13A4, DUSP19, CCNE1, CXCL1, SNAI2, INCA1, CRISP3, CRH, MCM2, NNMT, TEKT2, DNM3, TGM5, LILRA1, MCEMP1, GLDN, FKBP9, CEACAM1, BMPER, SIX2, MZT1, TMEM47, COL4A1, C1orf226, CLEC7A, ITGB1BP1, KRT23, CARD10, SAXO6, GYS2, PAQR5, CENPM, ITIH1, TUBB, COL1A2, CD1D, TGFBR3, CENPF, GSTM3, RLIG1, PLS1, ME1, MOSPD1, C10orf67, RRAGD, EPB42, MMP27, NR5A2, SMARCD3, SLC6A1, DAGLA, P3H2, ADGRL3, FAM178B, CLEC4D, VBP1, PCNA, PGLYRP1, DLG3, BMP5, DSTN, SLC28A3, OR7A5, IL1A, ANKRD34B, TAGLN, CENPH, LTBP2, HBZ, CCL23, SRCIN1, EPB41L4B, LCA5, ITGAX, ELANE, TSPO2, MSRA, B4GALNT3, LNPK, STUM, ULK2, RPA3, SAMD14, RFWD3, AOC3, PODN, FN3K, TTLL10, SGO2, USP2, CEACAM21, DPYSL3, TARM1, EML1, CEACAM8, CLEC4F, TCF19, C2CD4B, ANK1, AOC1, ABCB10, CENPI, DIPK2B, SIGLEC8, CCNA1, DGKG, UNC93B1, TUBA1B, YEATS4, PCLAF, GJA5, MAP3K7CL, C9orf72, SULF1, MCM4, NFIA, GINS1, ORM2, METAP2, FOXC1, CLEC11A, TUSC1, FLT1, OLFML2A, SEMA3F, HBD, FABP5, APOE, ETV5, PLIN5, SPATA31C1, CENPW, MIER2, PGM2, SERPINE1, GSKIP, FZD9, GRK3, WARS1, CYP4F22, NBPF26, ARPP21, TMEM26, PTX3, FGD2, SLC2A6, CDCA5, COL14A1, AKTIP, LBP, SIRAL2, IGSF3, MPEG1, LRRC4, SGO1, CPN2, PKP4, SOX6, ASPA, THBS1, SLC67A1, CDH23, SPINT1, SLC16A9, CXCR1, PDLIM7, POC1A, CASP1, ALAS2, SLC35F1, SRP9, CAMP, RASA4B, ARV1, LRRTM4, CADPS2, POGLUT3, KANK2, MATN3, SYN2, HYAL3, TMX1, GALNT14, MAPK15, SLC22A3, MDGA1, CLMP, ASIC4, PDGFRB, TMEM54, ANXA3, ZNF492, LSM5, BMF, APLNR, DPF1, KLHDC8A, CPE, CHIT1, TGFB1I1, RYR2, NFKBIE, NRP2, KCNE5, CLEC14A, SMIM10, PPEF1, MYD88, ATP8A1, LIN9, SOX9, KIF18B, LILRB5, IGFBP5, KIF14, CYSTM1, LOC101059915, MIS18A, PARVA, CA8, FMO2, PRSS35, ERI2, DLL4, FBXO43, IRS2, GBP1, MACIR, RGL3, GYS1, P2RY14, DEFA5, BDNF, ITGA2, THSD7B, TRABD2B, SEC14L3, CLSPN, CIMAP1B, KIF20A, RFC4, VAT1L, MYOM1, FAM13C, SPON1, LAYN, CXCL12, PRSS23, SDHAF3, AIFM3, SRPK1, RAG1, PUS7, OR56B1, TMEM92, SLC44A3, NME1, CHST1, SPINK8, EMCN, MMRN1, IRF5, ORC6, PTGER3, HTR2A, CENPQ, PCDH18, PGRMC2, NOD2, TSPAN7, RUMY4, NCAM2, HNRNPAB, MMP15, PLPPR3, CSGALNACT1, FOXRED2, GPR4, AIRE, ARHGAP10, ANO10, S100A12, LBR, DEPDC1B, SLC29A1, ARL6IP6, CARNMT1, RETN, CMAS, CLTCL1, ANOS1, PLEK2, HSPA2, NGFR, ANLN, CYP46A1, PRELP, BUB1, NAAA, DNAJB13, CYP4F12, SPTB, GRPR, MMP8, WNT11, CETN3, S100A8, SLC18A1, RUMY2, SPSB1, AKAP12, UNG, GPR78, RHD, FAM174A, CA1, OR2AG1, SLC25A15, PTGDR, AURKB, TNFSF11, WDR49, CCDC150, NOSTRIN, CENPU, EMILIN2, OR6K3, SPARCL1, ADAMTS9, TMEM108, SKA3, FAM174B, SEMA6D, TMEM100, BRCA1, MCAM, SLC22A23, IGFBP4, VNN1, ITGBL1, GPD2, ARHGAP31, DZIP1L, PGPEP1, SLC24A3, KIAA1671, AZU1, CP, DHFR, CHST3, C20orf203, PPIL1, GPR176, EEF1E1, LRRC71, HLA-DMB, NFIB, TSPAN5, S100A16, TSKU, SLC16A1, PELO, PLXNB2, GNA14, KAZN, LPIN3, CCL14, GCNT4, ITGAD, CLEC4C, CYGB, KRT13, HBG1, CCNB2, KCNC3, KIF11, CCDC125, ARG1, GZMA, AFAP1L1, UBE2S, CDT1, RND3, CYTH4, KNDC1, OBP2A, FST, CHAF1B, NLRX1, WIF1, ADARB2, ATAD5, ADAMTS3, DEFA3, IL1R1, TTC27, YAP1, TUBA1C, TERT, ACSS3, RAB11FIP5, HROB, CSF1, BGN, RFC3, C7, CDCA4, NRXN3, STBD1, PIGK, DEFB1, SRPK3, RGCC, EPCAM, AQP1, MAF, KDR, SSH2, MRPL18, LYVE1, PRSS50, PDE4D, MMP9, LIFR, DHX58, SLC8A1, MMRN2, DNAJA4, KDELR3, HSD17B12, RNASE2, MARK1, PRPH, CCL18, C4orf46, HMBS, HMGN5, WFDC1, PCDH17, STOM, PMP2, REC8, NKD2, CKS1B, SLC2A14, CCN1, GINS3, RAB19, GBP2, KCNA5, GCLM, KIF23, C16orf90, CD276, SH2D4B, TLCD4, RUSC2, GYPA, SLC18A2, CRX, FMNL1, ARFGEF3, DHRS9, PRUNE2, TIMELESS, CDK1, SIGLEC9, RNASEH2A, S100A9, TM4SF18, IRGQ, ADAMTSL3, LPO, ITIH5, STARD13, FHIP1A, RRM2, KALRN, SULT4A1, YPEL2, NEIL3, TUBG1, MND1, CRACDL, NTN4, GAA, ADAM33, RHAG, ABI3, IGSF21, TLR2, CDKN3, PYGO1, LCE5A, NDC1, NR2F2, PLPP4, NDST3, ISLR, TCF7L2, CTSE, PKLR, CENPL, OCSTAMP, LILRB2, C1QTNF5, B4GALNT1, PLPP3, FKBPL, HSPA8, TBC1D12, APOD, A4GALT, LRP1, SLC6A8, CDC25A, CORO2A, PTGR1, NOS1AP, SCIMP, RCVRN, PARPBP, OR9A4, TTLL9, MAP1LC3A, KIF18A, XYLT2, MYL4, CENPA, MDFI, RNASE1, CHAC2, NDC80, SMC2, SLC22A16, SEMA6B, E2F8, CDC20, INHBA, GINS4, KIF4A, PLK4, GABBR1, MGAM, PPP2R2C, RMI1, PRDM5, MCM6, ARHGEF15, UBE2C, BLM, SLC25A10, COL5A2, ADD2, CCNB1, TTLL6, LDHA, SCO2, BICC1, SSX2IP, COLEC12, NUCB2, COL22A1, TNFRSF1B, KREMEN1, MYO18B, DPEP2, SLC6A9, NMU, RSPO2, AP3S1, MEFV, GPR35, SELENBP1, HTR7, EFNB2, DUSP6, ERCC6L, FBLN1, NCAPD2, GATA1, LCN2, PRG3, JAML, LGMN, CD244, EYA1, M1AP, NEK2, PTN, CKAP4, DCLK1, GPR152, UHRF1, FBXO41, LTF, TJP1, CES4A, SLC27A1, SHISA7, SLC25A21, SCART1, GPI, ABCC9, RAG2, SIGLEC10, ACKR1, EXOC3L2, IGFBP3, ARHGAP27, FAR2, RFLNB, GGT5, ITPRIPL1, CCNF, POU4F1, CHL1, CAMKV, SLC25A48, OLFML3, CFAP46, CAMK1D, FHDC1, PMCH, CDA, NEO1, VRK1, CENPE, HSPB1, SIDT2, BCAR1, PNMA5, SRL, UPB1, RCL1, COL4A2, CD300LD, FGFR3, BOLA3, GDF1, CDON, MAD2L1, KIF15, HTRA4, DYSF, ORM1, FUT1, CLEC4G, FGFR1, RHBDL3, MS4A14, NPY, GAR1, GCH1, DOC2B, RAB42, GP1BA, GZMH, PHLDB2, STYXL2, ASAP2, FAM47E-STBD1, E2F1, TCEAL9, MNX1, CPOX, RET, VLDLR, NECTIN1, ANP32E, FERMT2, GINS2, RPGRIP1, SLC1A3, CLCA2, FNDC1, HSPE1, ESPN, ISOC1, SYNDIG1, TRIO, ART4, A2M, BCL6B, CPNE3, SLC26A1, STIL, PMP22, PRC1, FZD4, PAPPA, FOLR3, HES5, TIMD4, MKX, FUNDC1, DEFA4, RAB3IL1, FZD5, EFS, DAPK2, CLSTN2, SELE, ATP2C1, CRISP2, SHISA2, CPPED1, EMILIN3, SECTM1, NAV3, WDR62, BRIP1, EGFLAM, ESCO2, TNC, CASS4, NR2F1, HLA-DMA, PDGFB, PARP14, NCAPG, AKR1C1, IL18R1, CCND1, DLL3, CD177, CDH5, DAW1, PPIC, PPARGC1B, KNSTRN, NCS1, CUX2, PRRG3, PKDCC, APOA2
Column: 41598_2021_95224_MOESM2_ESM.xlsx-DEGs-ID
Caption: human samples in total (3 healthy BM, 7 healthy PB, 6 SLE PB and **1**)  Supplementary Table 1

Paper: PMC8333421 (part 2 of 2)
